Paper: PMC3118943
Source: Rummagene, which extracts columns of genes from supplementary tables. Genes are given as human symbols even where the study used another organism, and not in the table's order.

Column: v1.xml-Table_1-Stress
Genes (6): CRH CRHBP CRHR1 HSPB1 NR3C2 POMC

Column: v1.xml-Table_1-Schizophrenia
Genes (9): COMT DISC1 DTNBP1 NRG1 PPP3CA RELN RGS4 SYN2 SYN3

Column: v1.xml-Table_1-Cognition
Genes (16): CAMK2A CAMK2B DLG4 GRIA1 GRIA2 GRIA3 GRIA4 GRIN1 GRIN2A GRIN2C GRIN2D GRINA LRRC7 NCAM1 PRKACA PRKACB

Column: v1.xml-Table_1-Neurotrophins_Immunity
Genes (7): MECP2 NGF NTF3 NTF4 NTRK1 NTRK2 NTRK3
